Paper: PMC11987778
Source: Rummagene, which extracts columns of genes from supplementary tables. Genes are given as human symbols even where the study used another organism, and not in the table's order.

Column: ANAE-80-499-s001.xlsx-Table_S6-Table_S6_Literature_supporting_the_association_of_identified_genes_with_pain_or_neurological_functions
Genes (5): KMT2E, PDE4D, PUS7, SOX4, SRPK2
